Paper: PMC10359427
Gene lists read by software from the paper's tables and supplementary files (Rummagene). Names were converted to human gene symbols, whatever the organism studied; row order is not kept.

Column: DataSheet_1.docx-8-Gene_symbol
Caption: exclusion criteria for adolescents with KTCN, and control individuals are described in detail in **Supplementary Methods 1.1**  Click here for additional data file
Genes (8): KIR2DL1, KIR3DL1, MUC5AC, NANOGP8, NBPF19, NFE2L3, TSC22D2, UCMA
